Paper: PMC12035886
Gene lists read by software from the paper's tables and supplementary files (Rummagene). Names were converted to human gene symbols, whatever the organism studied; row order is not kept.

Column: ijbsv21p2880.nxml-Table_1-Regulation
Genes (5): EZH2 EP300 KAT2A KDM7A HEMK2
